Source: Rummagene, which extracts columns of genes from supplementary tables. Genes are given as human symbols even where the study used another organism, and not in the table's order.

Genes (14): CYP3A5, CYP1B1, MDM2, CYP2D6, TECTA, ABCC2, SLCO1B3, ABCC4, RWDD3, FGFR4, GSTP1, CYP2B6, ABCG2, ABCB1
Column: oncotarget-08-113531-s002.docx-0-Unnamed_0
Caption: of a SNP deviated from Hardy-Weinberg equilibrium (HWE, P < 0.001, n = 4, **Supplementary Table 4**)

Paper: PMC5768344
